Paper: PMC8088949
Source: Rummagene, which extracts columns of genes from supplementary tables. Genes are given as human symbols even where the study used another organism, and not in the table's order.

Column: CAS-112-1811-s002.xlsx-node_information-Node_name
Caption: with complement and coagulation cascades, vesicle‐mediated transport, ubiquitin‐mediated proteolysis, and ribosome (Figure 4A; Document **S2**)  Document S2  Click here for additional data file
Genes (270): SBDS, RPS13, SUMO2, CAND1, EEF1G, HBA2, CD163, HK1, SCPEP1, RPS12, DCTN4, TARDBP, MYL9, C9, MYL1, TNC, HBD, RPL34, DYNLRB1, A1BG, HUWE1, SSRP1, FBLN1, NUP54, SEC16A, C7, S100A8, PHPT1, LAMTOR2, PGK1, H2AX, JCHAIN, APOA4, CDH13, RBP4, NAPA, ARF5, EXOC4, SAR1B, COPB1, CAPN2, CAB39, EXOC2, PROS1, SERPINA3, EIF1, ELOB, IMPA1, TPM3, ARPC3, RAB10, UFM1, SERPINC1, MYO5B, EXOC7, HBB, ATP6V0A1, RUVBL1, APOE, CFI, FKBP1A, ARF6, SEC61A1, FOLR1, HSD17B8, ARPC5, GDI2, CDH1, APOA1, EIF3J, SSH3, AHSP, MYO6, PRKAR2A, SNX1, ACAP2, STT3B, XPOT, SCRIB, ADRM1, PPIA, HSD17B12, KLC3, NUP214, PSMA6, CSK, SPTBN2, VCAN, SERPIND1, HP, TPM1, ZPR1, C4B, NSF, CDC42, ATP5PO, RPL23A, NHLRC2, CD55, KLK6, RAB6C, DYNLL1, PKP4, CUL2, CA1, PPP2R1A, GNA13, ARAP1, CKB, YWHAB, TECR, SRXN1, GNS, MYL4, YWHAG, PABPC1, COL1A2, UBE2D2, RPL35, CAPNS1, APCS, RPS11, UBE2M, USP9X, CAP1, ST6GALNAC1, PPIB, RNASE4, ORM1, FCGR3A, EXOC5, MINPP1, AP2A2, TGFBI, PPBP, ENO1, APOA2, MMRN1, ATP6V1D, MUC16, URM1, SNCA, EIF4G1, SMARCC2, UNC45A, APOC1, ITIH4, RPS28, EIF3M, CLTC, AGT, APOC3, P4HB, ECM1, RPL9, CTSB, RPS18, RPL10A, HBG2, TTR, IGLL5, G3BP1, HSPA14, OPTN, RPS2, FTL, VPS33A, CUL4B, AP1M2, SRP14, LLGL2, CYFIP1, CD47, VAMP8, PLEC, HEBP1, ABCF1, ITGA2B, RAB18, PPP2CB, CLU, LAMTOR3, FBXO7, PRKAG1, RARS1, PCOLCE, C1R, C1QC, PTPA, PSMB5, MUC5B, SERPINA1, ITPKC, HSPA2, PRDX6, RPS16, GNB2, AMBP, MCFD2, PSMD2, DNAJC5, GAPDH, HPR, CD2AP, PODXL, BOLA2B, TWF1, ABCE1, SCAMP2, TUBB4B, DNAJB6, MZB1, PRDX2, LRP1, WASL, DERA, TUBAL3, CST3, ARF4, KNG1, NACA, SEC24C, UBQLN2, ITIH1, APOH, ENO2, COPS6, MYLK, UQCRB, GNPDA1, PIGR, MUC6, TPT1, NHERF1, DLG1, UBAC1, RPL6, PIN1, FKBP3, SORD, APOL1, SERPINA7, CSE1L, CCT4, PRKACB, BCAP31, UBA7, SERPINA4, STX17, DEK, ARRB1, FGA, PEX19, CFL1, DCTN3, PPP2CA, C8G, COPS3, EZR, STRN, AP1B1, ANK1, CALD1, EIF3C, MRPS22, STXBP3, YKT6, GALNT13, XPO7, RAB3GAP2

Column: CAS-112-1811-s002.xlsx-node_information-Gene_name
Caption: with complement and coagulation cascades, vesicle‐mediated transport, ubiquitin‐mediated proteolysis, and ribosome (Figure 4A; Document **S2**)  Document S2  Click here for additional data file
Genes (270): XPOT, WASL, UQCRB, HSPA14, DERA, TGFBI, ARF5, IMPA1, RPS28, RPL10A, COPB1, PIN1, DCTN3, APOE, PPIA, SNCA, ACAP2, AGT, DYNLL1, GALNT13, H2AX, ZPR1, CD163, XPO7, CAP1, C1QC, MYO5B, PTPA, COL1A2, SEC61A1, CCT4, DNAJB6, AP2A2, CALD1, URM1, NAPA, HSD17B12, HBG2, PRKAR2A, CST3, FCGR3A, SSH3, ABCF1, EXOC2, RPS11, AHSP, RUVBL1, UFM1, GNA13, PPP2R1A, JCHAIN, ARF6, CLU, SERPINA7, UBE2D2, CDH13, CSE1L, ARPC3, MYO6, ADRM1, S100A8, GNPDA1, EIF4G1, SBDS, ELOB, MZB1, SMARCC2, CKB, RBP4, GAPDH, MYLK, HEBP1, CAB39, MUC16, HBA1, SERPINA1, MUC5B, C8G, MCFD2, GNS, P4HB, PKP4, PABPC1, STX17, RPS12, EIF3C, TARDBP, OPTN, CD55, FTL, YWHAB, CFI, APOL1, ARF4, PRDX6, EIF3M, SCPEP1, ITGA2B, HK1, MYL4, UBAC1, TUBAL3, SRP14, VCAN, PEX19, TECR, AMBP, BCAP31, ITPKC, MINPP1, PRKACB, PRDX2, EIF1, SNX1, NHERF1, RAB18, SERPIND1, RAB10, ATP6V1D, DYNLRB1, PGK1, CUL4B, SERPINA3, A1BG, PODXL, TNC, CUL2, UBQLN2, DCTN4, G3BP1, PSMA6, SORD, RPL6, EXOC4, RPL34, FBXO7, RAB6C, SEC16A, CYFIP1, APOC1, FKBP3, CDH1, APOA2, RPS18, PIGR, ENO1, PSMD2, EIF3J, CFL1, ATP5PO, SRXN1, AP1B1, EXOC7, ARAP1, CSK, LAMTOR3, PPIB, UNC45A, NHLRC2, RARS1, PPP2CA, DLG1, ITIH4, RPL9, PCOLCE, STRN, APOC3, SAR1B, ORM1, MRPS22, TWF1, FKBP1A, SERPINC1, MUC6, NUP214, SSRP1, HSPA2, PROS1, ABCE1, TUBB4B, TPM3, UBA7, EEF1G, EXOC5, UBE2M, DNAJC5, LRP1, ECM1, RPL23A, LLGL2, RPS13, CAND1, PPP2CB, ARPC5, VPS33A, HP, APOA4, USP9X, RPS2, CD2AP, DEK, SUMO2, KLK6, COPS6, APOA1, MMRN1, GNB2, HPR, RPS16, RPL35, PHPT1, NUP54, FGA, NACA, APCS, VAMP8, C9, SPTBN2, HSD17B8, C4B, ITIH1, SCRIB, KLC3, HUWE1, AP1M2, GDI2, KNG1, ARRB1, HBD, SEC24C, CAPNS1, C1R, CTSB, CLTC, EZR, MYL1, CA1, APOH, C7, CDC42, STT3B, IGLL5, FBLN1, CD47, ST6GALNAC1, TTR, YWHAG, PRKAG1, PPBP, SERPINA4, RAB3GAP2, RNASE4, ANK1, PLEC, MYL9, TPM1, CAPN2, COPS3, HBB, PSMB5, NSF, FOLR1, SCAMP2, STXBP3, YKT6, ATP6V0A1, TPT1, LAMTOR2, BOLA2, ENO2

Column: CAS-112-1811-s002.xlsx-network_information-node1
Caption: with complement and coagulation cascades, vesicle‐mediated transport, ubiquitin‐mediated proteolysis, and ribosome (Figure 4A; Document **S2**)  Document S2  Click here for additional data file
Genes (236): NACA, PGK1, NAPA, APOA2, RPIA, EPHX1, TWF1, KNG1, PIGR, ORM1, AK1, UFM1, H2AX, UNC45A, RPS12, FCGR3A, ATP6V0A1, AP2A2, CDH1, MYO6, LAMTOR2, PPIB, NUP214, DCTN4, PSMD2, CUL2, KLK13, A1BG, HP, TPM3, IMPA1, UBE2D2, APOA4, APOC1, COPB1, SEC61A1, COL1A2, SEC16A, FBXO7, CALD1, RAB18, PRKACB, RPL9, CD2AP, UBE2M, PRKAR2A, DYNLL1, PODXL, SEC24C, PRDX2, CDH13, TUBB4B, EXOC4, TUBAL3, EIF3M, ARF6, LAMTOR3, CD55, VAMP8, ARPC3, GALNT13, ARPC5, YWHAB, ITIH4, MYLK, IGFALS, MUC16, HSPA14, HBB, ATP5PO, CDC42, APOE, PPIA, SNF8, RAB10, UBQLN2, AGT, C4B, PRDX6, TGFBI, AMBP, CKB, EIF4G1, HSD17B8, ARF4, MUC6, URM1, CUL4B, CST3, SERPINA4, TNC, USP9X, ANK1, SNCA, ECM1, RPS11, CAPN2, CAVIN2, XPOT, GNS, PABPC1, NSDHL, DNAJC5, RPS16, UBA7, MUC5B, CYFIP1, ENO2, PSMB5, EZR, EIF3C, HBG2, C7, RNASE4, VPS33A, HBD, COPS6, RPS28, MMRN1, ALCAM, PLEC, TTR, EEF1G, MZB1, APOC3, YWHAG, EIF1, PKP4, RPS18, AP1B1, FOLR1, ATP2A2, SRXN1, PPP2CA, SERPINC1, TPT1, RAB6C, SNX1, YKT6, STT3B, GNB2, NUP54, PRKAG1, CCT4, SSH3, MRPS22, DLG1, BCAP31, SCRIB, S100A8, HK1, ARAP1, OPTN, CLTC, KLC3, SRP14, ARRB1, GFUS, LLGL2, BOLA2B, PPBP, G3BP1, AHSP, DCTN3, ACAP2, APOL1, NHLRC2, C9, LRP1, MGST2, SSRP1, HPR, RAB3GAP2, SERPINA7, PSMA6, SERPINA1, DEK, GDI2, UBAC1, ENO1, SPTBN2, CAP1, SERPINA3, CD47, MYL9, RPL35, RPL23A, FGA, EIF3J, RPL34, MYL4, ABCE1, PROS1, DERA, APCS, MINPP1, STXBP3, RPL10A, RPS2, CLU, NSF, IGLL5, ITGA2B, MCFD2, C1QC, EXOC5, RUVBL1, STX17, DYNLRB1, ENTPD5, FTL, STRN, FKBP1A, GNA13, P4HB, DNAJB6, APOA1, MYO5B, ELOB, HUWE1, RBP4, ITIH1, PTPA, CD163, EXOC7, SAR1B, SUMO2, ABCF1, MYL1, PPP2R1A, CFL1, FBLN1, CAND1, HSD17B12, RPS13, SERPINB6

Column: CAS-112-1811-s002.xlsx-network_information-node2
Caption: with complement and coagulation cascades, vesicle‐mediated transport, ubiquitin‐mediated proteolysis, and ribosome (Figure 4A; Document **S2**)  Document S2  Click here for additional data file
Genes (222): GNB2, AGT, APOC1, DNAJB6, SERPINA4, UNC45A, PTPA, PCOLCE, GNS, RPS13, UBE2M, SRP14, FCGR3A, COPS3, JCHAIN, SORD, AHSP, RPL34, RAB10, HSD17B8, XPO7, APOE, PRKAR2A, DCTN3, TTR, RPS2, C9, UQCRB, TUBB4B, FOLR1, USP9X, RPS11, COPS6, ARPC5, IGFBP3, PRDX6, YKT6, PPP2CB, APCS, PRKAG1, PPIB, ITIH4, NHERF1, TARDBP, C8G, APOC3, MMRN1, FBXO7, PEX19, FTL, RPS12, ARF6, CA1, CLU, SERPINB2, ARRB1, ORM1, CDH1, APOA1, CSK, PPP2CA, EIF4G1, MINPP1, ABCE1, SCAMP2, NHLRC2, PSMA6, SEC61A1, TPT1, OPTN, MUC16, CAPNS1, CLTC, SERPINC1, RARS1, RPS16, CDC42, ST6GALNAC1, FKBP1A, C1R, EIF3C, HSD17B12, RPL9, HK1, A1BG, NT5E, DHRS1, DYNLRB1, GNPDA1, PSMD2, NAPA, APOA2, CAND1, HSPA14, KLK6, KLC3, GALNT13, UFM1, EZR, CFI, SMARCC2, TPM1, GALE, CALD1, PABPC1, ENO2, VCAN, VAMP8, KGD4, PPP2R1A, ATP6V1D, RPL35, FGA, PIN1, UBAC1, HSPA2, CHMP4C, WASL, PHPT1, PLEC, NUP214, PSMB5, CYFIP1, RPL6, EIF3J, SEC24C, MYL4, KNG1, STXBP3, EXOC2, APOA4, AP1M2, HEBP1, STRN, STX17, TUBAL3, HBB, ARPC3, APOL1, ATP6V0A1, ITGA2B, SERPINA1, CSE1L, LRP1, PPBP, MCFD2, LAMTOR2, ARF5, SERPINA3, PRDX2, EXOC4, ENO1, C1QC, ZPR1, H2AX, GDI2, UBA7, SERPIND1, SPTBN2, MGST2, CFL1, XPOT, APOH, CKB, IGFALS, UBQLN2, CCT4, EIF3M, YWHAB, ITPKC, MYL1, SCPEP1, ANK1, HBA2, MYL9, HBG2, AMBP, SBDS, NUP54, GMPPB, GAPDH, COL1A2, AP1B1, RPL23A, CTSB, COPB1, CAB39, ECM1, ELOB, CD2AP, PGD, CD55, P4HB, RUVBL1, DLG1, DNAJC5, ATP5PO, RAB18, EXOC7, HUWE1, MYLK, MUC6, ARF4, CUL4B, RAB3GAP2, YWHAG, ADRM1, TECR, EEF1G, SEC16A, UBE2D2, DYNLL1, NOTCH2, BOLA2B, ADH1A, SNCA, RPL10A, FKBP3, HP, PROS1, RPS18, PGK1
